Paper: PMC7819848
Gene lists read by software from the paper's tables and supplementary files (Rummagene). Names were converted to human gene symbols, whatever the organism studied; row order is not kept.

Column: 41388_2020_Article_1560.nxml--Gene
Caption: the effects of different genes on tumor onset and metastasis is provided in Table **1**  Genes affecting onset and progression in PyMTHIF1αCCR6MMP8RAG1IL15STAT3TBRIICSF-1MALAT1ERBB3CTSBEZH2GCLMPTHRPSNAIL1RHEB1
Genes (13): STAT3, PTHLH, CCR6, CTSB, EZH2, MMP8, SNAI1, RAG1, IL15, CSF1, ERBB3, TGFBR2, GCLM
